Paper: PMC9537316
Source: Rummagene, which extracts columns of genes from supplementary tables. Genes are given as human symbols even where the study used another organism, and not in the table's order.

Column: 41392_2022_1167_MOESM25_ESM.xlsx-preB3-ITP-molecule1_cluster1_expressed
Caption: CellPhoneDB to identify potential ligand-receptor pairs between immune cell progenitors and Mk/Ery-lineage cells (Fig. **4**)  Supplemental Table 4. Significant interacting pairs between preB3 or preB1 or NK/Tp and Mk/Ery-lineage cells (HSCs, MkP1, MkP2, MEP, and EryP)
Genes (44): COL18A1, HLA-F, TNFRSF13C, CD1D, COL9A2, TNFSF12, CDH1, COL4A4, WNT4, MIF, CD55, LGALS9, FCER2, HLA-C, ADGRG5, PLAUR, CCL3, ICAM1, SEMA4A, SIRPA, BMP8B, CD44, ADRB2, ICAM2, CD40, CD48, IGF1, FBN1, LAMC1, FAM3C, CD74, COL24A1, TNFRSF17, IDE, ICAM3, MDK, COL9A3, CCR10, TNFRSF10A, PECAM1, GRN, TNFRSF13B, BTLA, FGF2

Column: 41392_2022_1167_MOESM25_ESM.xlsx-preB3-ITP-molecule2_cluster2_expressed
Genes (36): FZD1, CCL23, PLAUR, FGFR1, TNFRSF25, IDE, FGFRL1, VEGFB, LRP1, TNFSF13B, SORT1, CD44, CR2, KLRG1, HBEGF, CD40LG, SPN, ADGRE5, AREG, MIF, COPA, APP, CCL28, CD47, LILRB2, TNFRSF14, PLXND1, CLEC2D, SORL1, SMO, IGF1R, FGFR3, FAM3C, CD244, CD38, TNFSF10

Column: 41392_2022_1167_MOESM25_ESM.xlsx-preB1-ITP-molecule1_cluster1_expressed
Genes (23): IL15, COL24A1, EPHB6, NOTCH1, COL5A1, TNF, TNFRSF13C, CD74, MDK, PLXNB2, LGALS9, CD52, SELL, HLA-DPA1, TNFSF4, PLAUR, GDF11, MIF, JAM2, BMP2, CD72, CD48, HLA-F

Column: 41392_2022_1167_MOESM25_ESM.xlsx-preB1-ITP-molecule2_cluster2_expressed
Genes (29): TNFRSF1B, CD244, SEMA4D, TNFRSF1A, APP, SIGLEC10, CD44, EFNB2, CD34, SORL1, IL7, DLK1, COPA, TNFSF13B, EFNB1, SEMA4C, DAG1, SMO, LRP1, TNFRSF4, GAL, MIF, TNFRSF14, RIPK1, JAM3, IL15RA, LILRB2, FAS, SLC1A5

Column: 41392_2022_1167_MOESM25_ESM.xlsx-NKTp-ITP-molecule1_cluster1_expressed
Genes (36): LTA, CLEC2B, CCL3, CD48, HLA-C, CD44, TNFRSF10A, NOTCH1, CD40LG, CD2, HLA-F, COL18A1, MIF, TNFRSF1B, CD160, TNFSF14, IFNG, TNFSF12, LAMP1, SELL, TGFB1, CD55, EPHB6, CD52, ICAM3, NCR3, ADRB2, ANGPT2, CCL5, LGALS9, COL6A2, CD6, TNFSF10, KLRB1, ICAM2, CCL4

Column: 41392_2022_1167_MOESM25_ESM.xlsx-NKTp-ITP-molecule2_cluster2_expressed
Genes (35): DLK1, HBEGF, TEK, CLEC2D, TNFRSF1A, EFNB2, TNFRSF1B, VSTM1, ALCAM, CD44, SELPLG, LTBR, IL7, SIGLEC10, LILRB2, IDE, VEGFB, SLC7A1, RIPK1, TNFSF10, CD34, ACKR1, KLRF1, GRN, CD58, BAG6, TNFRSF25, TNFRSF12A, EFNB1, CD244, IL15, FAM3C, NCR3LG1, ADGRE5, TNFRSF14

Column: 41392_2022_1167_MOESM25_ESM.xlsx-preB3-HC-molecule1_cluster1_expressed
Genes (22): COL24A1, BMP2, NOTCH1, HLA-DPB1, LAMP1, HLA-C, CD40, CD72, GDF11, EPHB6, LGALS9, PECAM1, CD74, MDK, PLXNC1, COL5A1, PLXNB2, HLA-F, HLA-DPA1, TNFRSF13B, COPA, FAM3C

Column: 41392_2022_1167_MOESM25_ESM.xlsx-preB3-HC-molecule2_cluster2_expressed
Genes (21): APP, MIF, CD44, CD40LG, DLK1, VSTM1, TNFSF13B, SMO, IL7, CD38, SEMA4C, SEMA4D, FAM3C, SORT1, EFNB2, COPA, CLEC2D, SEMA7A, LILRB2, SORL1, GAL

Column: 41392_2022_1167_MOESM25_ESM.xlsx-preB1-HC-molecule1_cluster1_expressed
Genes (23): PLAUR, LGALS9, HLA-DPA1, MIF, TNFRSF13C, CD74, IL15, PECAM1, PLXNB2, BMP2, CD72, COL5A1, NOTCH1, TNF, LRP6, EPHB6, MDK, SELL, GDF11, HLA-DPB1, CD48, HLA-F, CD52

Column: 41392_2022_1167_MOESM25_ESM.xlsx-preB1-HC-molecule2_cluster2_expressed
Genes (29): CD44, CKLF, DAG1, LILRB2, GAL, TNFRSF1B, DLK1, NOTCH1, EFNB2, TNFSF13B, APP, IL7, SIGLEC10, TNFRSF1A, IL15RA, CD34, SEMA4D, RIPK1, MIF, FAS, CD244, SORL1, SEMA4C, CD47, SLC1A5, TNFRSF14, CD38, SMO, COPA

Column: 41392_2022_1167_MOESM25_ESM.xlsx-NKTp-HC-molecule1_cluster1_expressed
Genes (27): MIF, DLL1, CD160, TNFSF12, KLRB1, LAMP1, ICAM1, HLA-C, TNFRSF1B, CCL5, NCR3, EPHB6, SELL, TGFB1, CD6, LGALS9, CD48, PECAM1, CD2, CD40LG, TNFSF14, ICAM3, CCL4, NOTCH1, COL18A1, HLA-F, CD52

Column: 41392_2022_1167_MOESM25_ESM.xlsx-NKTp-HC-molecule2_cluster2_expressed
Genes (32): FAM3C, TNFRSF25, SELPLG, TNFRSF12A, ALCAM, SLC7A1, IL15, NOTCH1, NOTCH4, CD38, AREG, NOTCH2, LTBR, GRN, CD244, CD44, VSTM1, SORL1, HLA-E, SPN, EFNB2, CLEC2D, BAG6, CD34, CD58, LILRB2, IL7, DLK1, SIGLEC10, ACKR1, TNFRSF14, EFNB1
